Source: Rummagene, which extracts columns of genes from supplementary tables. Genes are given as human symbols even where the study used another organism, and not in the table's order.

Genes (10): PPBP CXCL2 CXCL3 CXCL1 IL22 IL6 CXCL5 CXCL14 CXCL10 IL10
Column: ehp.1510194.nxml--Gene
Caption: classical recognition motifs of the AhR/ARNT complex, containing the consensus DRE core sequence 5´-GCGTG-3´ (**Table 1**)  Consensus DRE sites within the promoter region of cytokines. Number and locations of potential consensus DRE sites upstream of the coding sequence of exon 1 on the promoter regions of CXCL chemokines and cytokinesCXCL1CXCL2CXCL3CXCL5CXCL7CXCL10CXCL14IL-1βIL-6IL-10IL-22DRE consensus sites within the promoter region of the cytokines were analyzed using the TFSEARCH program (Heinemeyer et al. 1998). Gene-based promoter sequences were retrieved from the Ensembl web site (Zerbino et al. 2015).

Paper: PMC4937866
